Paper: PMC4882087
Gene lists read by software from the paper's tables and supplementary files (Rummagene). Names were converted to human gene symbols, whatever the organism studied; row order is not kept.

Column: v1.xml-Table_2-Gene_names
Genes (64): ACP5, ADRA2A, ASPA, AURKA, AXL, BMP7, CD44, CDH1, CDH2, COL1A2, CTNNB1, CXCL13, DAB2IP, ERBB2, FN1, FOXA2, FOXC2, FOXP3, FZD4, FZD7, GATA3, GSK3B, IGF1, IGF1R, IGF2, ITGA6, KLK2, KLK4, MMP14, MMP2, MMP7, MMP9, MTOR, MUC1, MYC, NKX3-1, NOTCH1, PIM1, PIM2, PIM3, PTCH1, PTCH2, PTEN, PTPRN2, SHH, SMAD2, SNAI2, SOX9, SPP1, SRC, TACSTD2, TCF3, TGFB1, TGFB2, TGFB3, TNFRSF11B, TWIST1, UBB, VIM, WNT11, WNT5A, WNT5B, ZEB1, ZEB2
